Paper: PMC5133809
Gene lists read by software from the paper's tables and supplementary files (Rummagene). Names were converted to human gene symbols, whatever the organism studied; row order is not kept.

Column: ijms-17-01808-s001.xlsx-GSE4412-DEPGs-Unnamed_1
Caption: Click here for additional data file
Genes (145): ACTN1, ADM, AKR1C3, ANXA1, ANXA2, ARL4C, ASPM, BCAN, BHLHE40, BIRC5, BMP2, BUB1B, CA2, CALCRL, CAPG, CBR1, CCNB1, CD163, CD58, CDC20, CDK1, CDKN3, CENPF, CENPU, CHI3L1, CKS2, CLIC1, CNTN1, COL1A1, COL1A2, COL3A1, COL4A1, COL4A2, COL5A2, COL6A2, COL6A3, COL9A3, CRB1, CRYZ, CXCL14, CXCR4, DLL3, DNM1, DTL, DYNLT3, ECT2, EFEMP2, EFNB2, EMP3, ENC1, FABP7, FERMT1, FGF14, FKBP9, FOXM1, FSTL1, GPNMB, GPX3, GRIA4, GSAP, HMGB2, HMOX1, HOPX, HSPA2, ID1, IGF2, IGF2BP3, IGFBP2, IGFBP5, ITGA7, KIF15, KIF4A, KLRC3, LAMB1, LGALS1, LGALS3, LITAF, LOXL1, LUM, MAP2, MBP, MEST, MICAL2, MICALL2, MMP9, MOXD1, MT1M, MTHFD2, MXRA5, MYC, NDC80, NPTX2, NRGN, NUSAP1, OLFM1, PBK, PCLAF, PDGFA, PDLIM4, PDPN, PLA2G5, PLAT, PPIC, PRC1, PRRX1, PSRC1, PTTG1, RARRES2, RRM2, RYR3, S100A10, S100A11, S100A13, S100A4, SCG3, SCN3A, SDC4, SEC61G, SELL, SERPINA3, SERPINF1, SERPING1, SLC2A10, SMC4, SNX10, SPP1, SUSD5, SYNJ2, TACC3, TAGLN2, TFPI, TIMP1, TJP2, TMEM100, TMEM176B, TMSB10, TNFAIP6, TOP2A, TPPP3, TRIP6, TUBB6, TYMS, UBE2C, VEGFA, ZNF711

Column: ijms-17-01808-s001.xlsx-GSE7696-DEPGs-Unnamed_1
Caption: Click here for additional data file
Genes (57): ACSS3, AGT, ALDH1L1, AQP1, CA3, CH25H, CHI3L1, CLDN10, COL28A1, CPEB4, CSRP1, CXCL3, DTNA, EMP3, EVA1C, FAM221A, FAT3, GALNT3, GAS2, GLIS3, GYG2, HOXC6, IBSP, ID1, IGSF3, IL13RA2, KCNJ16, LRRC34, MANSC1, MAOB, MEIS2, MGARP, MLC1, MYBPC1, MYLK, MYO5C, NEBL, NECTIN3, NELL2, NSUN7, PIPOX, PKIB, POU2AF3, PPIC, PRICKLE1, PROM1, PRSS35, PSPH, QNG1, RBP1, RGN, SAXO6, SEL1L3, SLC7A11, TOB1, TXLNB, ZIC2
